Paper: PMC13500524
Source: Rummagene, which extracts columns of genes from supplementary tables. Genes are given as human symbols even where the study used another organism, and not in the table's order.

Column: DataSheet1.docx-0-Genetic_alterations
Genes (7): STK11, EGFR, KRAS, ERBB2, TP53, RET, BRAF
